Gene lists read by software from the paper's tables and supplementary files (Rummagene). Names were converted to human gene symbols, whatever the organism studied; row order is not kept.

Genes (7): DGUOK, MFN2, NDUFS8, OPA1, SUCLA2, SURF1, TK2
Column: v1.xml-Table_1-Gene_name

Paper: PMC3245719
